Paper: PMC6527683 (part 5 of 12)
Gene lists read by software from the paper's tables and supplementary files (Rummagene). Names were converted to human gene symbols, whatever the organism studied; row order is not kept.

Column: 41467_2019_9773_MOESM15_ESM.xlsx-Supplementary_Dataset_12-Supplementary_Table_12_Predicted_regulatory_effects_of_genes_SR__CNS_r2_0_5
Caption: Supplementary data 12
Genes (1591): LMO1, RIMS2, CASP10, CMTM4, ZNF490, ABRA, CCND2, PALM2AKAP2, IL36A, ISX, NUBPL, TMEM161B, EEIG1, PELI2, TRAK2, RASGEF1B, TDRD3, SPOCK1, TECRL, STXBP5, IL17B, SORCS1, PCSK9, TMCO5A, NAP1L1, ARNT2, STK31, LUZP2, FSHB, ABCA7, AGO2, SAMD5, ANXA13, PPP2R2A, LZTFL1, DNAAF9, KRTAP16-1, CAMP, TRIM72, UCMA, SLC7A8, TBC1D21, EDN2, PPM1K, LCE3E, BEST2, SAG, ZC3H7B, MSMP, BMPER, UQCRHL, GRIK2, C1orf185, TG, ZNF644, MPI, ITPR1, SPATA21, COL11A1, SLC6A19, GRIK3, KRTAP3-1, UTRN, MYO18B, UBE4B, DAZAP2, LIPG, VAV3, AIM2, UGT8, OASL, NAAA, LRRC63, DEPTOR, NOB1, POU6F1, ADAMTSL3, B3GNT2, SALL1, TMEM179B, XCL1, DNTT, SEL1L, FOXP1, HINT2, FBXO43, SEMA4A, ACSS2, NCOA6, PTPRD, IL33R, TRPC6, RNF212B, EDIL3, SCN11A, CHAT, B4GALNT3, GATB, PARP2, SLC25A44, RHPN2, KRTAP9-2, MCTP2, MGMT, CTNNBIP1, CDC42SE2, ITGAM, IARS1, ELOVL5, COL18A1, WDR64, CS, MRAS, DIAPH3, EPHB1, NFIB, JAK2, PPHLN1, TTC21B, GRPEL1, RBMS2, PPARG, ZMYND8, ADGRL4, SLC16A12, SLC4A10, JTB, CCDC150, CNOT7, CHRNE, DNAAF2, CDKN2C, ARMH1, NPR2, LIPT2, CD47, USP1, IPO8, NCOA3, DAB1, KDM2A, LARGE1, EPHA3, ARSJ, PTPRC, CCDC85A, PRSS50, UBE2W, SLC30A5, ERRFI1, ZPR1, EDNRA, SLC34A2, SLC9A8, TMEM8B, ADGRL3, ST3GAL4, BSND, ASAH2, ABCB5, ITGA1, RNF41, TPBGL, CADM1, CYP2C8, ESYT3, PNRC1, CPSF6, CPLX3, TMEM244, CADM3, SLC37A2, PANK1, SPINK5, CSRNP1, CXCR6, MEIS1, PLCL2, ELOVL6, TAOK1, PDE4D, INSIG2, GNG7, ACP3, IER5L, DIP2A, ANTXR2, ZNF445, TERB1, CHST4, CCDC146, DNMT3B, DNAH5, PCDH18, LRIG1, RELCH, FDX1, TMEM132D, FAM20A, MTPAP, LTBP4, CRPPA, SUMF1, MBD2, LZIC, SAMD15, MCTP1, DCTN3, TREM1, MEF2C, ARAP1, ANKDD1A, MKI67, RDX, RAPGEF6, GARIN3, URI1, CHRNA2, ATG16L2, DIRAS2, SETDB1, RABGAP1L, EIF2AK3, OR5M11, MSRA, SH3GLB2, ZPLD1, RGMA, SMARCA2, LCORL, CARD8, NUDT14, STK38L, DNMBP, SLK, RASD2, UHRF2, LRP1B, FOXK1, BAZ2B, SLC30A4, OR13J1, MAFB, CALHM3, SPECC1, ATG16L1, SLC4A11, AANAT, ANAPC4, PLCG1, ZFHX3, RAB3C, TERT, FBLIM1, CD247, HTR3B, ARHGEF19, RGMB, TIPE3, GATD3, FOXC1, FCRLA, KCNJ6, NFATC1, CD59, CHD7, PMF1, EMX1, LMAN1L, OLFM3, GAB2, IL23R, PRPSAP1, IFTAP, CALHM1, ARID4A, TCN2, C4BPA, FOXK2, COL5A2, RAB13, AUTS2, GADD45G, PRKCD, P2RX7, TNIP2, SLC38A1, CNTN1, TFPI2, IFT57, ZNF423, PCGF6, AKIRIN2, CHEK1, JUNB, TAF4, SYN2, ABHD17B, TRIB1, RPH3A, HACE1, ITGA6, DIPK1B, COL13A1, DCUN1D4, RGCC, FZD8, GRM7, SLC7A10, ATP13A2, TSGA10, GPR15, RNF11, RNLS, GLIS3, DUSP6, BBS10, CERKL, PHLPP2, MCL1, CCDC122, DENND1B, XRCC6, CDKAL1, MMRN1, IFNAR1, ATP10A, PHF7, PXDNL, NABP2, SLC2A4, C2orf69, WDR83OS, IL11RA, LRRC30, PXK, FYCO1, RNF19A, DDX18, RYR3, OBSCN, ZNF782, ITGAX, SLC39A12, LAT, MYO5B, ARF1, KIF26A, SGCZ, CEBPA, KRTAP17-1, COQ8B, CHIT1, ZHX3, IL36B, OR8U1, PHB1, SPRY2, DYRK2, INSIG1, LCE4A, SPARC, MMP16, IFI44, CYTH3, ENHO, ENSA, KCNT2, PSENEN, UNG, PRDX2, SELPLG, ZNF536, UST, TMPRSS11A, AMPD1, TTC39B, HNRNPA3, EPM2A, FRMD4A, JCAD, SND1, EMILIN3, GORASP1, PHF5A, MPO, IL1RN, LDB2, KCND2, CXCL13, OR4C13, TAT, EIF2AK1, SEC23A, CTSV, KCNN2, MRPL14, SYNE3, CPNE7, TMEM106B, PHLDA1, USP28, RNASEH2A, CLIC5, LRRC20, EBLN1, EPC2, AGBL1, SLC8A1, MFF, GLI2, KANK1, REEP4, SDAD1, CR1, KIF2B, KCNJ3, MBL2, MGAT4A, SS18L2, SBF2, ARHGAP26, KLHL40, ATXN1L, TRIM33, BNC2, VIPAS39, NRG1, RPP25, EP400, CHURC1-FNTB, PC, TDG, CRLF3, GREB1L, ASPG, IWS1, SLCO4C1, RAB15, NUMBL, GCLC, CSMD1, POLE2, RPP25L, ZFYVE16, BCL2L13, TTC5, MPHOSPH8, POLR3H, PLEKHM2, SLC39A10, ARID2, KCTD14, RPL37A, UCK2, NRXN1, SDCCAG8, MED7, FAM3D, SCG2, PIGU, PLCE1, ANXA1, EPC1, ADRA2A, SRXN1, DPPA4, KRTAP9-1, ZNF488, TVP23B, CPEB4, MACROD2, EXO1, SSTR1, GXYLT1, PRKCH, DCC, NEFM, MTAP, POU2AF1, GNA14, WWP2, GBF1, GGT5, ACAD11, NBEAL2, FREM2, KTN1, NOLC1, RNPC3, ADAM7, SH3RF1, CDH10, ISG20, LCE3D, B4GALT5, SYT6, TMPRSS11D, COL6A6, CA12, CNNM2, TXNDC8, SLX4IP, OXGR1, EPAS1, IFNGR1, KIF20B, SCMH1, DENND4B, OR4C11, TMC2, DTX4, ARHGAP20, IFRD2, PTPN1, GEMIN2, PRR5-ARHGAP8, TNS1, CSF3R, CHAC1, SPAG1, RASEF, RIN3, SHISA6, PHC2, SPATA31D1, L3MBTL3, SETD2, CYP19A1, INSYN2A, GLS2, CA8, MAP4, PCBP2, PRSS48, TRIR, TBX18, C5orf46, TAF6L, TOB2, PKN2, FNIP1, CLEC18A, SYT13, TMEM17, BCKDHB, AUH, VPS37A, KANK4, KIF9, RUNX2, MSC, FOXF2, MGAT5, OR7A17, RBPMS, PSMA3, TMT1A, KPLCE, CTTNBP2NL, TCF15, TWF2, CNTNAP4, CCDC102B, SP5, TEX26, PRKD3, SLCO1B3, SLC35G4, CETN3, CCDC7, DCP1B, SYT12, SLC3A2, PRXL2C, FBXO31, FOLH1, PGAP1, DIP2B, HEPACAM, HNRNPD, SNTG1, CDK19, SLC27A2, KLHL38, ANKRD33B, ZZEF1, HHLA2, CD44, ROBO4, HNRNPUL1, ADAM12, STAU2, C2orf66, IL6, KCNJ2, ARID1B, KIAA0040, MARK1, ZNF521, CPLANE2, RNF216, KRR1, GTF2E1, QTMAN, HES1, LCE2D, NRXN3, HTR5A, NACA2, CCDC97, ITIH4, RIC3, SFMBT1, TANK, CXCL11, NOXRED1, FAM177A1, PADI2, TGFB2, NR5A2, MROH5, TSPAN12, SLC4A4, BLOC1S6, ACAA2, KIF5C, TENT5A, FBLN5, SEMA4D, ABCA9, NUP153, SOX5, THBS2, EEPD1, GUK1, PPM1M, B3GALNT2, TIMP4, LCN10, RFPL4B, DMRT1, BOD1, BLNK, TYRP1, SETBP1, MYO1D, R3HCC1L, POR, APOC3, TLE4, PDE1C, RBMS3, CSF1, FST, NRP1, ANKRD10, INO80C, IQSEC3, ATP6V1C1, DAB2IP, ABCC2, LIMA1, SLC44A3, VIPR1, REG3G, ZNF823, TNFRSF13C, GP1BA, GATAD2A, DOK6, GLYCTK, SDF4, DACH1, PRR5, PUS1, DPT, CR1L, AKR1B10, FAM241A, UBE2G1, PLD2, CCDC196, SLC45A1, STK39, MON2, ITCH, NDUFC2-KCTD14, GJC2, PSEN2, STARD13, ZCCHC14, EMID1, XRCC1, NCK2, DMBT1, ARMC8, OMA1, CHD2, KCNK13, CFAP61, MAN2B1, COA5, RPH3AL, A3GALT2, PHOSPHO1, HTR3A, IQSEC1, PHYHD1, PAFAH1B2, RIMBP2, STT3A, GPATCH2, TOP1, FAIM2, CPED1, SHQ1, MTMR7, KIF5B, KYNU, ATF1, TTC21A, UPK1A, TRUB1, PPP4R1, JPH3, ABHD6, PEX5L, PCF11, SUN5, CLMN, PCNX1, SCAMP2, RAN, OXR1, PAX7, KCNB2, ATL1, TTC29, ITPK1, SEC14L1, FUT8, CD19, DMRTA1, POTEA, SMG6, FBXO45, TARS2, DLGAP4, PSPC1, FSCN3, EYA4, PARP1, NAIF1, PKD1L3, STXBP5L, KLHL18, MED21, ABCA8, KLHL1, NCOA2, DDHD1, CDH4, CDH13, CCDC134, FHIP1A, CSNK1G3, STARD10, ESRRG, SDHB, TARS1, GRID2, N4BP1, IST1, RBMS1, KIAA1671, SNRPA, DDX51, ZNF197, PDE8B, WDR62, TSPAN2, INA, STN1, CBFA2T3, NINJ2, NEDD9, KRTAP9-6, SEC22C, IKZF2, CTNNA3, MRPS5, EN1, TP63, PROSER3, NLN, NIN, TTC7B, SCN1A, OR11H4, ENTPD3, PIEZO1, NME6, ING3, HFM1, GTF3C3, CYP2A6, KCNMB4, ARHGAP33, LRIG3, CNOT1, TBCE, LGI3, ANKRD30A, SV2C, NIPAL2, STXBP6, ACSF3, ARL14EP, ITPKA, COL26A1, NDN, TPD52L3, OPCML, GPAM, YTHDC2, ANKRD18B, MIA, HECW2, FBXO3, IMPG2, COXFA4, COG6, SAV1, ADIRF, RBP7, SLC12A7, LIN37, TXN, CTDP1, PDE4B, NKTR, PSEN1, GLIS2, IQGAP2, PITX2, C12orf71, FRK, BTBD19, ALDH1L1, RPS6KA1, CSDE1, VPS18, SPATS2L, IRX1, CXCR1, CALN1, SPIDR, GIMAP2, SCYL2, POLR2K, RPAP1, MYO7B, TLR10, GPRIN3, CEP43, IL36R, RBM33, LMO2, HGSNAT, MED13L, TRHDE, RORB, SATB2, COX5A, CPOX, NQO1, NFIA, GULP1, FOCAD, KIF26B, EPHX2, NT5E, NOX3, VWA3B, E2F7, PTPRM, PHF23, TBC1D14, IGFBP5, MLLT10, GAS1, NCAN, STOML3, RORA, IFNG, KRTAP4-12, C2CD4B, CCL20, SLA, ZNF652, NFIL3, CEP170, SHANK2, MAML3, TIAM2, KRT33A, TNPO2, SREBF2, TAB2, PLCL1, VRK2, TTC39A, CD180, TSHB, UPP2, PTEN, NUP210L, PPM1H, TFAP4, FBXW9, ZBTB47, ARNT, MTDH, RET, BRF1, MARCKS, GMIP, ZFP64, FAM219A, GET3, ST6GALNAC6, CCR6, CLINT1, TEF, STEAP4, FAM174A, LIN9, CABP7, KIF13A, PLK3, SPMIP6, TMPRSS12, ALS2CL, ENO3, CD320, PI4K2B, CCT6A, RBFOX1, FAT3, AGPAT4, IGF2BP3, UQCC6, GIMAP6, NOVA1, ARHGEF7, SDK1, PID1, SIK3, AKAP13, LRRC8A, TUB, ATAD5, DHPS, PPP1R17, KIFBP, PTPN23, EYS, ARHGAP22, STX2, MTCL1, MACF1, PTCH2, EYA1, CERS3, VAV2, BCL2L14, TAMM41, ZNF35, CDH18, CCDC15, KLF10, ATXN3, KRTAP1-5, ART3, KIF17, SLC9A2, HMCN1, DAO, PLEKHO2, JAG1, BTG4, POLD3, PRPSAP2, TTC28, IL18R1, TMEM98, SSH3, ZNF441, KRTAP9-4, ELOVL3, WDR82, TF, DSE, ATP6V1G3, MBP, PTBP2, EXOC2, TCAIM, LGALS9B, DLG4, ZNF608, STON2, ZNF850, LPCAT1, GSAP, POU2AF3, KLHDC1, RTBDN, TLR9, CNMD, CCR9, ZBTB32, PREP, CSGALNACT2, SLC38A7, NPY, SORBS2, ANKRD7, RFT1, KLHL29, GPR78, BUD13, CDH1, CNGA3, ACSM6, GJA1, ETHE1, GPC6, APOA4, RPS6KA5, GRIK1, AP1B1, EBF1, SGSM2, CUX1, SLC19A3, HEATR4, ENTREP2, NDRG4, VAPA, CFAP53, TRAPPC6B, CERS4, ITPKB, CRB1, PPP2R3A, STIMATE, PDCD11, ATP11B, ATRNL1, TFPI, ZNF114, SSBP3, USP12, RNGTT, SSH1, AZIN1, IL38, CDH8, EIF2B3, KLHL22, DNAJC1, LCE2C, MARVELD3, CAPRIN2, CXCL10, CBLB, KRTAP4-6, LCE1E, ITGB1, REEP3, SALL4, TIFA, NHSL1, FARS2, FTCDNL1, CTDNEP1, EPS8L3, RARS2, STK4, DLL4, CDH3, GALT, LHFPL6, SMIM8, PRICKLE1, VPS13A, UBE2J2, TOM1L1, CCNH, ZKSCAN7, NFAT5, NGF, DOCK10, LRRTM2, C11orf91, MAPRE1, DNAI1, SNX14, KREMEN1, KCNS1, PROC, RPP14, CPS1, SYT3, SLC1A6, PSAT1, KRTAP9-9, LPL, TRIP11, DSCAM, INSYN1, GDAP2, HSF2, ANGPT1, SSH2, EGFR, GLT8D2, DECR2, SNX13, UNC5C, CEP120, SPACA1, OPALIN, RPIA, NFKB2, YAF2, SS18, GPC1, MAL, PIGN, FRMD5, CHURC1, INPP4A, MYT1L, C11orf86, NUPR2, FOXO3, ERBB4, NME9, ABCA6, PAX1, BRINP3, SAT2, SH3BP2, CYP1A2, ERBIN, ZBTB16, BCAR1, IL10RB, TRA2A, NKX2-2, CLDN7, MITF, RALGPS2, BBS4, SIM2, ICOSLG, PLCXD3, WBP1L, USP3, HNRNPA1L2, KPRP, MAP1LC3B, SYK, KMT2B, SNCA, ZNF510, TMEM178B, ATRN, LRRC41, COL6A5, RPS8, PTPN11, DNAJC16, AAR2, TNFSF11, IGFLR1, LRRK2, GOT1, ZNF749, NAV3, IL5RA, CREB1, AASDHPPT, MED15, SLC18A1, KLHL25, TNKS, ZNF502, MAP3K9, HIP1, ADORA3, SUMF2, COX6B1, NPAS3, MINK1, ITK, ACOT11, WNT3A, HTRA1, FEZ1, ECRG4, EIF1B, ASCL1, PRDM1, FLACC1, PITPNM3, ELAVL4, ZNF804B, DSCC1, PSPH, TSPYL5, VGLL4, VWA8, ACTMAP, KDM3A, COLEC12, ACAN, CCDC12, CORO1C, TMX3, SLC35A1, ZNF791, ACOXL, GC, PSMA8, OR4P4, HIVEP3, APCDD1, PARP11, PALLD, RPL36AL, SNCG, NPFFR1, CROT, NKX6-1, PLA2G4A, AKAP11, TPRG1, RSPO3, CNTN5, FAM107A, FAM149A, KCNE3, MRPL55, UBE2E3, IBA57, NMU, SYT4, KRTAP2-3, ABI3BP, ITPKC, DPEP1, PDK1, NKX2-3, TRAM1, RPRD2, ENOX1, ANXA8, RIOK2, UBE2O, AFG1L, THOC1, C4orf33, ARL5B, ERCC6, NRROS, AP1S3, SEMA5A, CYRIA, FBXO33, OR7C2, CRISPLD2, CNTLN, ZCCHC2, WDR48, PBX4, PCDH15, DHODH, MB, ARHGAP15, IL21, NUMB, PDZRN4, OR5AN1, OSBPL9, TNFRSF11A, LRP11, SEMA3G, ZEB2, NRAS, KRTAP4-5, CTNNA2, ELP6, IL18RAP, STIMATE-MUSTN1, NREP, IRGQ, KIF2C, CNOT2, NIPBL, CNTNAP2, GATAD2B, ABHD5, TGFB1, LCN6, SCAF11, TBC1D1, PPP1R3A, SIGMAR1, MRPS31, TOMM7, TRIQK, ERGIC1, CUTC, DYM, LCE1F, DPP10, TMPRSS3, ALG10, ESCO1, ALDH7A1, CHD6, RIPOR3, OR5M8, KRTAP29-1, EBF2, WDR83, MAP3K2, CADM2, ARID3C, ARHGEF3, ZNF821, EPB41L1, ZMYM5, TWSG1, RNF167, BRMS1L, TRMT44, EFCAB11, CHCHD2, AXL, HOOK2, TBX4, EXOC5, GIMAP1-GIMAP5, AGBL4, HPSE2, HS6ST3, SEZ6L, RHOD, ST6GAL1, ZNF37A, PELI1, CXCL9, MBD5, EGLN2, TUT7, ARL8B, COMMD3, PIEZO2, PLEKHG4B, RPL17-C18orf32, MPPED2, BCL2, ZDHHC2, STAB1, ATF7, ZCCHC4, MAP4K5, OR8U8, POLR2G, TM7SF3, ALG2, SHISA9, FAT1, LRFN5, FAM221B, PSMD14, SPR, BLTP3B, CHSY3, KCTD21, CACNA1C, RASAL2, CDC25A, ANKRD42, SPHK1, COL3A1, FCHSD2, MAST1, KRTAP1-1, NCOR2, PDLIM1, COMMD7, AP1AR, PVALEF, ABCB4, FAM219B, RGS6, SLC9A4, ZDHHC7, AP1G1, NT5C2, KIAA0319L, HMGN2, ZSCAN20, ARPC2, SCTR, PAPLN, ZNF74, C6orf163, LRR1, CNPY1, KRTAP9-7, CNTFR, PHKG1, SYT1, ST6GALNAC4, DNAH1, RYBP, AKR1B1, LCE3A, SCARF2, TK2, NDUFS5, PBRM1, DOCK1, IL2, GOLPH3L, LPIN3, RAB3GAP2, SRP54, PWP1, SLC6A20, OR4C12, SPATA13, ANKRD44, SLC39A1, SLC35F5, TOX, TGFBR1, STUM, NALCN, SULT6B1, MYCN, PHEX, CABCOCO1, TBC1D10C, CDKN2A, NEK1, KRTAP3-2, PRDM6, SGMS1, CFAP206, TOPAZ1, IGFBP2, SLC5A10, TSPOAP1, SPTLC1, ZCRB1, ORC3, GCG, ASTN2, PSMC1, ULK3, FBXO42, PIK3R1, ATP23, ASB3, GIMAP1, PPP3CA, ITGA2, INPP5D, CASP8, BHLHE40, CHST1, NARS2, PHYH, TOMM20L, RASGEF1A, CRYBA4, PMF1-BGLAP, NT5DC2, HSP90B1, USP42, HLX, TRIM51, PREX1, C1orf35, PTPA, CSK, ZDHHC14, CACNB2, EPS15, USP48, SIRPG, PLXDC2, NMNAT1, TMEM26, FAF1, CDH11, SIDT2, RUSC2, ZNF589, LTK, TCF7L2, GNAQ, ALAS1, PFN1, KRTAP2-1, CHRM1, C1QTNF12, NRDE2, STIM2, TDRD9, ULK1, SCAF8, OTOS, TTLL11, AHR, SPTB, CSPG5, GAD1, HIC1, GPR33, SLC6A12, DNAJC13, FAM167A, PRKN, KLF6, IL36RN, LCP2, SRGN, FAT2, KLF3, KCNH5, CNTNAP5, SYT10, FOXA1, TEP1, ABTB3, MEIS2, TSN, ATP8B4, TRIM64C, CNEP1R1, MPHOSPH6, DDI2, VWA5B1, NR3C1, CEMIP2, TENT5C, GPR12, IGF1, DPYD, KCND3, SHBG, ITGB8, TOPBP1, KLF7, THSD7A, SCAP, DLG2, HSPB6, IFI16, GTF2E2, USP15, APOA1, CTSS, ADAMTSL4, APOA5, DPP4, CFDP1, ST8SIA4, MPEG1, TLR3, BEST4, PHACTR1

Column: 41467_2019_9773_MOESM13_ESM.xlsx-Supplementary_Dataset_10-Supplementary_Dataset_10_Predicted_regulatory_effects_of_genes_GW__Treg_cells_r2_0_5
Caption: Supplementary data 10
Genes (428): ZNF365, AVIL, ZNF746, S1PR5, ABI3BP, RGS21, ZNF532, STK38, GSDMB, IRF5, SESN3, OS9, ANKRD55, OLIG3, TGFBR3, ZC3HAV1L, NAMPT, KIF21B, TOX2, SP110, PTPN11, MRPS7, RGS1, FOXP1, THRA, TRAFD1, GGNBP2, PRM1, C11orf68, PRR5L, HECTD4, CD37, TNFRSF25, RPL6, GRINA, SLAMF1, CD28, ATXN2, DKKL1, KPNB1, EXOC6, CYP24A1, SAMD7, FLAD1, MAPK1, SLAMF7, TMEM39A, LY86, INSC, RAD51B, NR1H3, LCLAT1, PRXL2B, LMAN2, MADD, SPATC1, CLCN6, KIF11, PEX2, ALPK2, ELMO1, ASF1A, ADO, NDNF, RNFT1, LIMK2, LEF1, SLAMF6, FRMD6, ETV7, CHRNA9, IL22RA2, HAAO, SMARCA4, TBX21, CD226, HHEX, CCR4, DLEU7, TUBD1, ZMIZ1, ORMDL3, TBKBP1, CALCB, IQCB1, CXCR5, ACTRT2, ANAPC1, CDK4, GFI1, RAB3A, GRB7, SLC12A5, CTDSP2, ZNHIT3, CHST12, TSGA10IP, TBC1D3G, DAB2, BANF1, RPL5, STAT3, SLC2A4RG, TM9SF2, TNFRSF14, CD5, PLCB3, IL2RA, FLVCR2, TBX6, SLC34A1, TRMT112, ARL6IP4, TRIM71, SDK1, TIMMDC1, VANGL2, RSPH3, VCAM1, LITAF, FAM184A, MRM1, PSMA1, IL15RA, CISD2, VCL, SANBR, PSMC3, CAPSL, TET2, ALCAM, FCRL3, ALDH2, SBNO1, SPMIP7, SPRED2, ZNF438, SPEF2, EFEMP2, PIK3R2, SPRY4, GNPDA1, PDE4C, RAVER2, GOLGB1, SH2B3, RHOH, TP53INP1, TLCD3B, ERG, RMI2, NPEPPS, IKZF3, PXT1, NLRC5, NDFIP1, UPK2, LPP, TEC, RUNX3, FAM76B, BCL10, OGFOD2, SENP7, RAPH1, IL7R, SOCS1, GLB1, DPH5, RILPL2, FCRL4, SYPL1, CCDC88B, GATA3, MERTK, THSD7B, PLEK, ZBTB8B, CAMK2G, GNG2, PDE3B, ACP2, IFITM3, DOC2A, SLC30A7, MYNN, C1orf52, ZFP36L2, SOX8, GRB2, SLC25A19, DHRS11, ZPBP2, CUX2, METTL1, CLTC, KMT5A, CYP27B1, MTF2, TREH, TEAD2, TAGAP, LENEP, TRAF3, TRIM14, ZNF697, BAD, TNP2, CD80, PLAU, GSDMA, PITPNM2, SYF2, AFF1, RPL24, DYNLRB2, ACTRT3, DOK6, MANBA, ZBTB38, WWOX, DPY19L4, HBS1L, MTRFR, MYBPC3, CTLA4, NR1D1, LCK, JADE2, CLEC2D, RGS14, EEF1AKMT3, CD69, PUS10, ACTN1, MYB, PYGO2, ENTHD1, EXTL2, CD86, SART1, CKS1B, KRABD3, YPEL1, KASH5, MYO19, NDUFAF6, CD58, INAVA, LBH, PRDX5, RASA2, KCTD20, TMEM87B, SHC1, EIF1AD, KCNH8, RASGRF1, VDAC1, CD40, DRAP1, PHGDH, TSFM, MAST3, MPV17L2, MALT1, ZFP36L1, GRAP2, PPA2, RCOR1, RREB1, ACAD10, KEAP1, TNFSF14, IGSF23, SLC9B2, KCP, PIGW, CTSH, SATB1, IFI30, IKZF1, ZBTB11, IQGAP1, DDX6, EVI5, SLC9B1, ITSN2, LRRC31, VEGFB, MAF, SP140, AMN, ETS1, CMC1, FUCA2, ZBTB7B, FAM167B, KCTD13, TTC34, CATSPERZ, REL, PTRHD1, PPM1F, ARHGEF25, EPPK1, GPR65, NANS, DEXI, PTGER4, ALDOA, PTRH2, GDPD3, CSF2RB, IMPG2, YPEL3, PBXIP1, C3, KIAA1549, EPS15L1, TNFRSF1A, VMP1, SCO2, ADCY3, TXK, PHEX, CXCR4, TRPM4, TENT4A, ILDR1, CCNE2, CST6, MAPK3, TMEM94, PLEC, CLEC16A, HSD17B4, DDB2, BCL9L, CAVIN1, FOSL1, EOMES, PTPRK, MPHOSPH9, CENPO, INTS8, TNFAIP8, NCAPH2, TYMP, PHACTR2, CD70, FCRL2, NCOA5, MXD3, S1PR1, LRRIQ4, IQCJ-SCHIP1, MMEL1, AGAP2, ESPN, PKIA, KLHDC7B, PARP10, MCM9, TNIP3, B4GALNT1, JAK1, PVR, ABCB9, SCNN1A, CD48, ITGB3, SYDE2, UBASH3B, CBLB, RPS6KB1, ATXN1, LRRC34, BATF3, FBXO48, TCF7, BATF, PPP4C, MECOM, STAT4, UBE2D3, GALC, NCOA1, DIPK1A, TOP3B, ESRRA, RBM17, CD200R1, MAP3K14, EFCAB13, CYP2R1, ZC3HAV1, NAA25, TSEN54, BSDC1, POGLUT1, NCF4, FIMP1, IL20RA, CDK2AP1, ARHGAP31, BACH2, PFDN4, BRAP, CARD11, MIF4GD, POU5F1B, IL12A, LDLR, SLC6A16, ZGPAT, PLXNC1, FCRL1, RPS6KA4, PDE4A, KLF2, CIMAP1B, AHI1, IDE, KCNK10, COPB1, RRAS2, CD6

Column: 41467_2019_9773_MOESM16_ESM.xlsx-Supplementary_Dataset_13-Supplementary_Table_13_Predicted_regulatory_effects_of_genes_SR__Lung_r2_0_5
Caption: Supplementary data 13
Genes (1474): TXN, MAP4, KRR1, MKI67, A3GALT2, KIF20B, PDCD11, C12orf71, IGF2BP3, PCDHAC1, AKAP11, SLC38A1, AANAT, LRRC8A, ALS2CL, PDE4B, PIEZO1, LRR1, GAD1, SPATA21, FBXW9, ANKRD30BL, KCTD21, CRB1, SMARCA2, ZMYND8, PEX5L, NT5E, ARF1, EIF2AK3, KRTAP1-5, CR1L, FBXO31, ATRN, INSYN1, VAPA, PHF5A, MYO7B, RELCH, CHAT, CACNB2, RNF212B, DOK6, RORA, LIN9, IFI16, KIF26A, PCDH17, ZCCHC14, PPP3CA, KLHL22, ANAPC4, RBP7, IL36B, EMID1, C2CD4B, PCDHA12, NPR2, SNX13, RANBP6, DMRT1, POU2AF3, MEIS2, MCTP2, SALL1, GJA1, CTSV, ARHGEF7, ZBTB47, RPL37A, GEMIN2, RPH3AL, HS6ST3, USP15, LIN37, SLC39A10, SHANK2, ELAVL4, TMPRSS3, SULT6B1, BHLHE40, GTF2E2, CHEK1, IQGAP2, CCT6A, SALL4, FAT3, GLYCTK, GRIK1, SLCO4C1, STIMATE-MUSTN1, GCLC, KPRP, CHRNE, PITX2, ARHGAP26, ARID1B, TMC2, NFATC1, AKR1B1, TTC7B, ALG10, ZNF823, LIPT2, TNS1, DPEP1, SSH2, VAV3, SUN5, KRT33A, GATB, CEP43, ABCA9, KIF2C, ATP23, PGAP1, SAG, ALAS1, THOC1, ABCB4, OXR1, FAM149A, STIMATE, ANKRD18B, TMPRSS11D, EBF2, DMBT1, TIFA, EPB41L1, RBM33, SPATA13, ARHGAP33, RCL1, SLC34A2, VIPR1, SETD2, RFT1, INSYN2A, AP1B1, TRUB1, CAPRIN2, DNAI1, CCR6, KANK4, GPC6, MGMT, IL21, KCNJ6, KCNS1, SORBS2, SSH1, ENO3, DAB2IP, MACROD2, CD247, INSL6, ABCA8, AMPD1, BCHE, ERCC6, ZNF850, DDHD1, CASP8, TTC28, LRFN5, POLR2G, RAB13, FAT2, GC, KLHL40, ACSF3, NOLC1, HIVEP3, RFPL4B, PTPN1, SAMD5, RPS8, CFAP206, NCOA3, NKX2-3, DENND1B, SYT3, DPP4, PMF1-BGLAP, CRISPLD2, ZDHHC14, KCNB2, LRIG3, LPIN3, TRIQK, PSENEN, HGSNAT, TNKS, INPP4A, LCE2D, GPR33, ARHGEF19, ARSJ, DENND4B, PIGU, ITGAM, USP3, C11orf86, SPRY2, INO80C, SMG6, CHRM1, PALLD, CCDC150, IL1RN, SCN1A, LMO1, SLC6A19, ST3GAL4, B3GALNT2, EMILIN3, MED21, CERS4, UBE2J2, CLDN7, SYT6, ADAM12, SH3GLB2, CA12, ASB3, PDE8B, ITK, SLC2A4, NAP1L1, PCDHA10, XRCC1, ING3, TMCO5A, TMEM8B, EP400, NT5C2, NIPBL, OMA1, SCAF11, NBEAL2, OSMR, SLC5A10, SEMA5A, KLHDC1, RASAL2, DPYD, GIMAP1, ITPK1, FAF1, SLA, TXNDC8, VPS13A, CNOT7, ARPC2, HHLA2, SPR, FAT1, MAFB, HTRA1, LMAN1L, TBX18, ELOVL5, NUBPL, EEIG1, TBC1D21, STXBP5, SLC39A12, STK4, AXL, TFPI2, IL11RA, FBLIM1, SPATS2L, KCNN2, TGFB2, PSMA3, PCDHA5, GPC1, TK2, SIK3, LCP2, SAV1, SEC22C, OPCML, TCAIM, PROC, GP1BA, EYA1, PPP2R2A, GLS2, KRTAP2-1, MSMP, LTK, PAX7, CHD7, RPIA, MMP16, NR3C1, LCE3A, STK31, UGT8, KIF26B, NFIB, ATP11B, PLCE1, BEST2, ITPKB, GJC2, UBE2W, CCND2, KTN1, NT5DC1, NDUFC2-KCTD14, ITIH4, PCDHA11, AUH, NUDT14, CERKL, KANK1, SYT10, PRKD3, NME6, NUP210L, ZNF536, CLIC5, CHAC1, BLNK, MROH5, KMT2B, FZD8, RBMS1, MIA, TTC5, SND1, HLX, CTTNBP2NL, NAAA, CXCL11, CHD2, FOXC1, TOPAZ1, SRXN1, PXK, FOCAD, ZNF589, TUB, PCDHA4, CR1, CDKAL1, POLE2, TSPAN2, HOOK2, CD19, RIC3, IGFLR1, COX6B1, POU2AF1, BCAR1, NKTR, PDLIM1, COL26A1, ABRA, RAPGEF6, CYP27C1, GNAQ, RNLS, CFDP1, DIO2, CACNA1C, IL17B, PLD2, SCYL2, PNRC1, FAM219B, GOT1, CD59, IWS1, TMPRSS11A, KIAA0319L, DAO, SMAD1, RAN, KIF5C, SCLT1, BBS10, CLMN, SPHK1, NME9, TNPO2, TG, LZTFL1, CCDC134, ATG16L1, PSEN1, SHQ1, APOA5, NRXN3, SIRPG, JCAD, ACOXL, CDC42SE2, STK39, PIGN, SDAD1, ZNF502, BCL2L13, ART3, ABCA7, TIMP4, MRPL14, COMMD3, MTAP, DIRAS2, CSGALNACT2, SDK1, KRTAP16-1, LIPG, NOXRED1, MAP4K5, FRK, ABI3BP, CALHM1, PUS1, NRROS, MAP3K9, ITGB1, TDG, NLN, MSC, HTR3B, RPAP1, PTEN, STARD10, SLC3A2, MEIS1, WWP2, NKX2-2, DIP2A, GLIS3, FAM25A, APOC3, FREM2, CABCOCO1, NPAS3, PHKG1, ZCCHC2, PVALEF, NR5A2, ACSM6, RNASEH2A, VIPAS39, KRTAP1-1, TAF6L, PKD1L3, DPT, TLR3, PIK3R1, LRRC41, MPHOSPH8, HMCN1, ZDHHC7, MPO, ZKSCAN7, TMEM17, ABHD6, TRAK2, SV2C, MITF, EDIL3, EPC1, ATF7, MPEG1, LDB2, SLC18A1, ACP3, PHLPP2, THBS2, ZNF782, ROBO4, EPHA3, C11orf91, TMX3, TEX26, FAM3D, TGFBR1, SPTLC1, SIGMAR1, SETBP1, LZIC, FST, RET, TWSG1, SDCCAG8, ENHO, PELI1, CNGA3, ERCC3, MED15, PRICKLE1, KIAA1671, PRSS48, DLG4, ZZEF1, ARNT2, SLC6A20, CHIT1, GRPEL1, IGF1, PSPH, PSAT1, DOCK10, ITPKA, CPEB4, ABCC2, KCTD14, STON2, PCDHA8, ZFP64, ARID2, CD180, NREP, CCDC122, TCF15, SCG2, KLHL18, GPR12, CLEC18A, SLK, EIF2AK1, TMPRSS12, FAM219A, TMEM106B, HNRNPA1L2, ATP8B4, PALM2AKAP2, FAM174A, CNOT2, NEFM, IST1, ZNF608, NOVA1, RBMS2, CNTFR, DNAJC13, CPLANE2, RPS6KA5, SPIDR, ESRRG, ITPR1, IL23R, IL18RAP, CSPG5, ARL8B, NFKB2, NEK1, DCUN1D4, CCNG2, PADI2, TF, ESYT3, GBF1, SLC25A44, STXBP6, HEATR4, GUK1, DPP10, GPATCH2, CTNNBIP1, DNMT3B, AHR, SLX4IP, ARID4A, SBF2, ANGPT1, E2F7, ACAN, NIN, KRTAP9-9, C2orf69, ANTXR2, ANKRD42, CBFA2T3, PCDHA6, OR13J1, NIPAL2, SPOCK1, PCNX1, ZNF821, SSBP3, IPO8, PRR5, GULP1, MYO1D, ZNF521, RPP25L, SRGN, ANKRD10, ULK3, ENSA, SPARC, RALGPS2, HINT2, SGSM2, ABCA6, RBMS3, FRMD4A, PLEKHG4B, APOA4, GALT, ASTN2, OASL, UBE2G1, TOB2, EGLN2, DNAJC16, SCAP, DIAPH3, DYRK2, FBXO42, SLC30A5, TNFRSF13C, TARS2, MB, PLCL2, NAV3, TPD52L3, MACF1, EDNRA, PHYHD1, STX2, CHCHD2, SLC4A11, TWF2, ZNF197, GRID2, HEPACAM, INSL4, EYA4, SGMS1, ACSS2, ESCO1, GREB1L, MYO5B, KCNK13, FTMT, CHST4, DNAAF2, SOX5, RABGAP1L, EGFR, VWA8, IL36R, CNPY1, TOMM7, TAB2, SREBF2, COL5A2, ALG2, UST, SAMD15, DDI2, GARIN3, TTC29, PPP4R1, TARS1, NMUR2, STN1, NCOA6, CPSF6, NCOA2, RNF19A, ZDHHC2, SUMF1, RAB3GAP2, KLF7, CA8, MPPED2, SEC14L1, GXYLT1, NCAN, TMEM98, MPHOSPH6, DACH1, FEZ1, TNFRSF11A, ANXA13, DNTT, CSF3R, MON2, DSE, CARD8, GRIK3, THSD7A, MCL1, SLC27A2, COL11A1, UBE2O, CDH10, PRDX2, PLCG1, LPCAT1, PARP11, DCP1B, JTB, FOLH1, C6orf163, PAFAH1B2, CASP10, CSDE1, SLC4A4, APOA1, SCARF2, BNC2, TRPC6, HNRNPUL1, CNMD, ANKDD1A, EBLN1, KRTAP17-1, CCDC146, ADAM7, PHC2, ZMYM5, CNTN5, DNMBP, SDF4, SLITRK3, VWA5B1, COQ8B, SEMA3G, VPS18, DLGAP4, PTCH2, RNF216, AP1S3, ST8SIA4, EXOC2, IFT57, PELI2, CCDC196, OTUD4, TRAPPC6B, MFF, JUNB, PPARG, AP1G1, PTPRM, NUMB, FOXK2, GLUD1, NOB1, SCN11A, QTMAN, FAM167A, AGBL4, LTBP4, WDR64, ELOVL6, B3GNT2, SLC12A7, TMEM178B, AZIN1, B4GALNT3, FOXF2, ICOSLG, EXT1, ATRNL1, TRIR, RGMA, MGAT4A, EMX1, ST6GALNAC4, PCDHA2, NMNAT1, ATL1, USP48, SNRPA, MED30, FUT8, FNIP1, SP5, GRIA1, STAU2, COL6A5, PTPN23, CEP120, CPED1, PANK1, YTHDC2, FBXO45, GET3, TTC21B, PHF7, FBXO3, GSAP, PREX1, ZSCAN20, ITPKC, ANKRD33B, FAM241A, SSH3, SLC1A6, ITGAX, SEL1L, JAG1, ISG20, RTBDN, CUTC, TAMM41, MRPS5, ABTB3, ALDH1A2, MYO18B, PSMA8, SS18, P2RX7, WDR83, CDKN2C, SPTB, DSCC1, PMF1, ADAMTSL4, GLI2, DSCAM, CMTM4, WDR48, ARMH1, EXO1, LCE2C, UQCC6, STAB1, OR7C2, CEP170, ZEB2, RIOK2, PHEX, KYNU, MPI, STOML3, UPK1A, LRRK2, CCR9, FAM177A1, EPC2, MTCL1, TLR10, SCMH1, TOPBP1, OTOS, NPY, ZPR1, ARHGAP15, ASPG, ATXN1L, PRKCD, CTAGE1, RPS6KA1, LRRC30, HTR5A, CPNE7, BEST4, ALDH1L1, DHPS, GNG7, KRTAP9-1, BMPER, EIF2B3, USP12, TOMM20L, LCN10, PCGF6, KRTAP29-1, TVP23B, PHB1, BRF1, MAN2B1, DHODH, ZNF644, ORC3, GATAD2A, SPECC1, TSN, BSND, SLC6A12, KIF9, DOCK1, PAPLN, PDE4D, GIMAP1-GIMAP5, SPAG1, PCDHA3, SPACA1, GATD3, STUM, HIC1, ITCH, RYBP, ARID3C, MARK1, PCDHA1, HIP1, ZNF791, LIMA1, GORASP1, CAMP, ZC3H7B, PRDM1, INSIG2, KDM3A, CHURC1-FNTB, MAST1, NCOR2, CDC25A, KCNE3, RHPN2, EPS8L3, CEBPA, AGBL1, TBC1D14, NEDD9, C2orf66, SHBG, OR5AN1, OBSCN, ZNF445, FSHB, UPP2, IQSEC1, ZCCHC4, BTBD19, JPH3, SPATA31D1, CTDP1, KRTAP9-7, TSHB, AIM2, ST6GALNAC6, IFNGR1, TRA2A, ATAD5, L3MBTL3, SNCG, NUMBL, GPR15, TMEM179B, CCDC97, ELOVL3, DLL4, BRMS1L, PI4K2B, ITGA6, IL6, FBLN5, RYR3, PLCXD3, SUSD2, IL2, WDR62, CSNK1G3, COG6, TNIP2, RASD2, RAB15, ZNF114, AKIRIN2, SLC7A10, SFMBT1, PXDNL, TAOK1, CADM1, GADD45G, GLT8D2, TDRD3, BTG4, SCAF8, ZNF713, N4BP1, PTPRC, SEMA4D, PTBP2, POR, HFM1, SFMBT2, FOXO3, PAX1, TMEM26, WBP1L, TPBGL, PCDHA9, ARHGAP22, SIM2, RIPOR3, MYT1L, IL18R1, ZNF74, BOD1, ATG16L2, SLC44A3, GATAD2B, PTPN11, IKZF2, SYT12, GIMAP6, MAPRE1, KCNJ2, KRTAP3-2, AUTS2, ELP6, IER5L, ULK1, IFNAR1, CCDC102B, SYT13, TSPYL5, DEPTOR, FTCDNL1, PCF11, DLG2, FCRLA, VGLL4, TRAM1, RAB3C, EPAS1, SLC30A4, KRTAP2-3, NAIF1, ACOT11, WDR82, TFAP4, UNC5C, KIF17, APCDD1, TFPI, NUPR2, SEMA4A, ARNT, IL33R, CRLF3, KLF10, CXCR1, CREB1, SLC37A2, CNOT1, ZFHX3, ANXA8, STARD13, PROSER3, HECW2, IL36RN, DNAH1, SLC35A1, CTDNEP1, RUSC2, PLEKHM2, NGF, ATP6V1C1, AQP9, CSRNP1, RDX, CABP7, KRTAP9-6, IL38, INSIG1, POLR3H, PBX4, PREP, NINJ2, VPS37A, CDH1, MANF, NRP1, SLC9A4, RPRD2, HMGN2, CCDC12, TBX4, AGPAT4, ZNF423, PDZRN4, RBFOX1, RBBP8, SYK, NMU, SLC39A1, TEF, FYCO1, NFAT5, CSF1, BLOC1S6, KIAA0040, PRR5-ARHGAP8, DAZAP2, ITGA2, ARMC8, UHRF2, CYP2A6, IFNG, UCK2, EEPD1, PRXL2C, TANK, CXCL13, ARL14EP, MMRN1, TMEM244, CNTN1, RASGEF1A, RARS2, PSPC1, RGCC, DNAH5, FAM107A, GAB2, NFIL3, PHYH, DPPA4, IGFBP2, CSK, ATF1, NDUFS5, PRKCH, ZBTB32, PITPNM3, PARP2, NPFFR1, POLR2K, URI1, MARCKS, HTR3A, PHACTR1, ETHE1, TMEM161B, PHF23, IFTAP, ERBIN, BAZ2B, TBCE, ZHX3, TERB1, LGI3, PDK1, ATP6V1G3, DCTN3, HSPB6, NDRG4, TSPOAP1, CROT, GOLPH3L, ACAA2, USP28, UBE4B, SH3RF1, SAT2, TSC22D2, SETDB1, CNNM2, ACAD11, RIN3, HNRNPA3, BLTP3B, TBC1D1, PWP1, TAF4, USP42, ATP13A2, DYM, FAIM2, RASEF, ANKRD30A, PPM1M, CCDC7, DAB1, OR13A1, CRYBA4, CUX1, IL10RB, REEP4, CS, FDX1, CDH11, CERS3, RGMB, OR7A17, LHFPL6, CXCR6, FRMD5, PIEZO2, CALHM3, MCTP1, ADORA3, TRIM72, PCDHA7, IFRD2, LPL, SUMF2, NALCN, TAT, TBC1D10C, COL18A1, CEMIP2, CNTLN, SERP1, KCND2, SDHB, FOXP1, B4GALT5, PRSS50, YAF2, SLC8A1, PID1, ATXN3, KRTAP9-2, MTPAP, LAT, ERGIC1, CDH4, FCHSD2, INA, SELPLG, PLEKHO2, TTLL11, SEC23A, MARVELD3, SEZ6L, BBS4, EN1, PRDM6, SPMIP6, ARHGEF3, CD47, EFCAB11, IL33, CHURC1, SLC16A12, PKN2, FOXK1, MBD5, MTMR7, WNT3A, FAM221B, SIDT2, TOP1, KLHL25, CYP1A2, ZNF652, TLE4, VWA3B, CNEP1R1, BCKDHB, GIMAP2, DIP2B, LCN6, MGAT5, KLHL29, NARS2, SLC9A2, C1orf35, RUNX2, MRAS, PSEN2, IGFBP5, ARAP1, MAML3, SNCA, ENOX1, KLF6, SYT4, HS3ST5, CD44, MRPL55, LRIG1, C1orf185, C1QTNF12, NRG1, MAP1LC3B, SS18L2, COLEC12, CSMD1, PRPSAP1, XCL1, PPM1K, NQO1, CORO1C, RNF11, COMMD7, KRTAP9-4, KDM2A, CDKN2A, ARHGAP20, NT5DC2, CTNNA2, CYP2C8, XRCC6, HPSE2, MEF2C, CD320, GMIP, IARS1, LRRC20, RPL17-C18orf32, IL36A, EPHX2, TTC39B, SLC35F5, CYP19A1, TENT5A, MBP, PSMD14, ZFYVE16, TNFSF11, STXBP5L, TIPE3, FHIP1A, TTC39A, MAL, PCSK9, RBPMS, CDK19, RNF41, TGFBR2, BCL2, DIPK1B, FLACC1, TDRD9, ZNF510, CDH13, CCDC15, CYTH3, PPHLN1, TRIP11, TLR9, GPR78, IBA57, CCNH, PRPSAP2, MTDH, NACA2, SLC35G4, OXGR1, AAR2, NFIA, KIFBP, SLC38A7, MSRA, MRPS31, PRR16, USP1, PPM1H, GLIS2, SH3BP2, TRIM33, ANKRD7, UQCRHL, TMT1A, HSP90B1, STK38L, GGT5, DTX4, INPP5D, ACTMAP, NCK2, TSPAN12, TEP1, TTC21A, RSPO3, SYN2, CFAP61, TOX, TGFB1, AKR1B10, RPP25, COL13A1, COL3A1, CXCL10, CDH3, SYNE3, AP1AR, WDR83OS, CNTNAP5, ALDH7A1, SLC9A8, SNX14, OPALIN, VAV2, OR11H4, AKAP13, TRMT44, TCF7L2, POU6F1, CHRNA2, RHOD, ZNF35, ZBTB16, NABP2, MED7, COX5A, KPLCE, GNA14, KLF3, PHLDA1, FSCN3, UCMA, LRRTM2, KLHL38, PSMC1, RNGTT, RPL36AL, RPP14, GTF3C3, ZCRB1, ZNF490, IRGQ, HES1, DDX51, PFN1, PTPA, ZNF488, PCBP2, GPRIN3, LMO2, CHD6, HSF2, NOX3, DMRTA1, SRP54, KCND3, MINK1, BCL2L14, PCDHA13, PBRM1, CPLX3, IQSEC3, KREMEN1, TRIB1, NRDE2, EDN2, DNAAF9, ATP10A, ADIRF, NHSL1, PARP1, FARS2, CFAP53, COA5, JAK2, PC, SCAMP2, NRAS, MAP3K2, ST6GAL1, TIAM2, UBE2E3, CADM3, CXCL9, MLLT10, KCNMB4, DNAJC1, AGO2, STT3A, KRTAP3-1, ECRG4, PLK3, R3HCC1L, SLC7A8, GCG, KIF5B, CPOX, ABHD17B, CHST1, BUD13, PHOSPHO1, CTSS, ABHD5, SCTR
